Source: Rummagene, which extracts columns of genes from supplementary tables. Genes are given as human symbols even where the study used another organism, and not in the table's order.

Genes (358): ABCC8, ACADL, ACKR1, ACKR3, ACSL4, ACSS2, ACVR1, ADGRG6, ADIPOQ, AJUBA, AKR1B1, AKT1, AMBRA1, AMIGO1, ANKS1A, APOE, APOL3, ARF1, ARFIP2, ARHGAP11B, ARHGEF7, ARR3, ASAH1, ASPH, ATP6V1B1, ATP6V1C1, ATP6V1D, ATP8B1, AVPR1A, BABAM1, BBS10, BCL10, BGLAP, BLK, BMP7, BRAT1, BST1, C4B, CABP4, CACNA1B, CACNA1D, CACNG7, CALB2, CAMK1, CAPNS1, CARD10, CARD8, CATSPER4, CCAR2, CCDC47, CCL1, CCL21, CCL8, CCNA1, CCNB1IP1, CCNP, CD200, CD84, CDK1, CDY1, CENPX, CEP57, CFLAR, CHD7, CHFR, CHRD, CNOT3, CORO1C, CX3CL1, CXCL12, CXCL3, CXCL6, CXCR1, DCLRE1C, DDAH1, DDO, DDX25, DKK1, DMGDH, DNAJA1, DNAJA3, DNAJC3, DOP1B, DRAXIN, DYRK3, EIF2AK4, EMP2, ENDOD1, ENPEP, ERCC6, ERRFI1, EVI2B, EXT1, EYS, F10, FABP3, FAR2, FBXO5, FCER1G, FCHSD2, FCN3, FGF8, FGFR2, FH, FHDC1, FLCN, FLRT2, FOS, GLI1, GLRB, GNAI2, GNB1L, GPSM1, GREM1, GRIA4, GRIN1, GRIN2C, GTF2A2, H2BW2, HDAC1, HES1, HFE, HILPDA, HIP1, HK2, HMGB1, HOXB5, HRG, HSPA1A, HSPA8, HTRA2, HYAL2, IARS1, ICAM1, ID2, IDE, IFNA13, IGF1, IGFBP5, IL12RB1, IL1B, IL1RN, IL27, IL2RB, IL6R, IL7R, INHA, INHBB, INPP5K, INS, INSM1, ITCH, ITGA8, JCHAIN, JPH1, KAT2A, KAT6B, KCNK2, KCNMB1, KCNS3, KDM1A, KIF1A, KRT85, KRTAP13-4, LAMTOR2, LBP, LEP, LILRA5, LUC7L, LYG2, LYN, LZTR1, MAP2K1, MAP3K1, MAPK3, MAPK8IP2, MAPK9, MARK4, MEIS2, MICALL2, MID1IP1, MME, MMP19, MRPL51, MSMO1, MSX2, MT1F, MT1X, MTMR9, MUTYH, MYBPC1, MYL1, MYLK3, MYOCD, MZT1, NBR1, NCAPD3, NCK1, NCKIPSD, NEDD4, NEUROD1, NEUROD2, NFKB1, NGFR, NLGN1, NNAT, NODAL, NPC1L1, NR2F2, NR5A2, NUDT19, NXN, OGG1, OR13C9, OR2J3, OR51T1, OR5AN1, ORM1, P2RX1, P2RX5, PAIP2, PAK1, PASK, PAWR, PAX5, PDCD4, PDE9A, PDGFRB, PDHA1, PHACTR4, PHF2, PIGC, PINK1, PIP5K1C, PKM, PLCD1, PLCE1, PLEK2, POTEJ, PPP1CC, PPP1R8, PPP2CA, PPT1, PRCP, PRKCA, PRKCE, PRMT1, PSEN1, PSMA2, PSMB8, PSMC1, PSMC6, PSME4, PTCH1, PTGS2, PTK2B, PTPN1, PTPN11, PTTG1, RAB21, RAB8A, RAN, RAP1A, RAPGEF2, RB1, RELN, RESF1, RET, RFC4, RFX6, RGCC, RHOU, RIOX1, RIPOR2, RNASEH1, ROCK1, RORA, RPL36A, RPS6KB1, RTN4RL2, SAA1, SALL3, SCIN, SEMA3F, SEMA4A, SH3GL1, SH3GLB1, SHC3, SHH, SIRT1, SLC13A1, SLC7A11, SLC9A1, SMAD3, SMAD6, SMPD3, SNRNP40, SNRPG, SOD1, SPDYA, SPP2, SRSF5, ST7, STAP1, STAT3, STK26, STOML2, STX2, SUPV3L1, TARS1, TBK1, TFR2, TGFA, TLR3, TLR9, TMBIM6, TMED4, TMF1, TNFAIP3, TNFSF4, TPX2, TRA2B, TRAF6, TRIM27, TRIM58, TRIM8, TRPC5, TUBG1, TWF1, TYR, UBE2D1, UBE2J1, UQCC2, UROS, USP14, USP6, VDR, VEGFB, VPS16, VPS4A, WAS, WASF1, WASHC5, WDR35, WFS1, WNT1, WNT9B, YBX3, YIPF5, YWHAH, ZBTB7A, ZFP36L1, ZFX, ZIC1, ZMAT2, ZNF385A, ZNF438, ZSWIM8
Column: bt-30-1-98-supple2.xlsx-GO_BP-Unnamed_366

Genes (357): ACACA, ACOT13, AFG1L, AKT2, ALB, ANKLE2, AOAH, AP3D1, APOA4, APOBEC1, APOD, APOH, APOLD1, APP, AQP8, ARF1, ARHGAP22, ARHGAP28, ARRB1, ARRB2, ASPDH, ASPM, ASS1, ATP11B, ATP5F1B, ATP6V1E1, AXL, AZU1, BAX, BBS2, BCAN, BCL2, BIN2, BIRC2, BIRC6, BLZF1, BMERB1, BMP6, BRAP, BST2, BTG1, BYSL, C3AR1, C5, CACNA1C, CADM1, CALCA, CAPN3, CASQ1, CASS4, CATSPERG, CAV1, CC2D2A, CCDC39, CCDC88C, CCL11, CCL24, CCL3, CCL3L3, CCN1, CCNB1, CCP110, CCR2, CD1D, CDH1, CDK16, CDK5RAP1, CDK5RAP2, CDKL3, CHD7, CNOT4, CNOT6L, CNTNAP4, CPEB1, CREB3L1, CTDNEP1, CTTN, CXCL10, CXCL11, CXCR2, CYP4F2, DCPS, DCUN1D2, DDX23, DLL1, DND1, DSN1, DTL, EDEM1, ENG, ENPP3, ENPP4, EPN1, EPS15, ERP44, EXT2, FABP5, FASLG, FBLN1, FBXO4, FBXW4, FGF1, FGF9, FGFR4, FHL1, FLRT1, FSTL1, FZD2, FZD6, GATA1, GCLC, GCNT2, GDI1, GLRX, GLUL, GNAQ, GOPC, GPS1, GPS2, GREM1, GRIN2B, GRIN2D, GRP, GTF2B, GYS1, H2BC12L, H2BW2, HAP1, HCLS1, HDAC2, HDAC4, HDGFL3, HELZ2, HERPUD1, HIPK2, HK2, HMOX1, HOMER1, HOXB6, HSD11B1, HSPA1B, HSPA1L, HSPB1, HYAL2, IFNA14, IGF2, IL10, IL12RB2, IL1B, IL4, IL6ST, INHBA, ISL1, ITGB1BP1, JMJD4, KCNE1, KCNK3, KCNN1, KEL, KIRREL1, KRT86, L3MBTL3, LAMP1, LCK, LGALS1, MAP2K6, MAPK10, MAPK7, MBD3, MEN1, MET, MICAL1, MICB, MMD2, MMP8, MMUT, MOV10, MR1, MRPL30, MT1G, MT2A, MTOR, MYBL2, MYC, MYEF2, MYL2, MYLIP, NDEL1, NDN, NDUFA12, NF1, NFATC2, NFE2L1, NFKBIA, NME1, NOTCH1, NPVF, NR1I2, NR5A1, NRARP, NRDC, OR13D1, OR14J1, OR4D10, OR51A4, OR52A1, ORM2, ORMDL1, OSBP, P2RX3, P2RX7, PAIP2B, PAXIP1, PCBP4, PCNA, PDGFB, PDS5B, PENK, PFN1, PHLPP2, PIGF, PIGT, PIK3CA, PIK3CB, PIP4K2B, PLAG1, PLD1, PLD6, PNKD, POGLUT1, PPARA, PPP1R10, PPP1R1A, PREX1, PRKACA, PRKCG, PRKN, PRNP, PRSS55, PSAPL1, PSEN1, PSMA5, PSMB9, PSMC2, PTK2B, PTPN2, PTPRC, RAC1, RACGAP1, RARA, RASGEF1A, RBFOX2, RBM22, RBMY1B, RBP4, RCOR1, REM1, RFC5, RFX6, RGN, RGS2, RHO, RHOBTB1, RIGI, RNF115, RNF144B, RORB, RPE65, RPLP0, RPS19, RRP9, RTN4, SATB2, SBNO2, SCD, SCNN1A, SDCBP, SEMA4A, SFN, SFRP1, SH3BP1, SH3GL2, SHH, SLC12A5, SLC16A1, SLC25A24, SLC30A1, SLC34A1, SLC38A7, SLC4A5, SMO, SMPD1, SMURF2, SNRNP48, SNRPN, SOS1, SPC25, SPINK4, SPOCK1, SRGN, SRSF6, ST8SIA6, STAT5B, STK11, STK4, SYAP1, SYK, SYT11, TACR2, TBL1XR1, TGFB1, THSD4, TLR4, TMED9, TMEFF2, TNF, TNFRSF13B, TNFRSF21, TNN, TOR1AIP1, TP53, TRADD, TRAPPC10, TRIM32, TRIP13, TSLP, TUT4, UBB, UBE2A, UBE2D1, UBE2D2, UBE2T, UBL5, UBQLN1, UBR5, UNC13A, UNC13C, USP50, VANGL2, VCP, VEGFA, VEGFC, VNN1, WASL, WNT1, WNT10B, WNT4, XBP1, YBX3, YWHAZ, ZBED1, ZDHHC11, ZIC1, ZIC3, ZNF281, ZNF485, ZNF609
Column: bt-30-1-98-supple2.xlsx-GO_BP-Unnamed_367

Genes (349): ACACB, ACSL1, ADAM15, ADAMTS20, ADGRF5, AHI1, AKAP6, ANKRD53, ANXA1, ANXA7, ANXA8L1, APP, AQP1, ARHGEF5, ASL, ATP6V1A, ATP6V1D, BAP1, BAX, BCL10, BCL11A, BCL2, BID, BIRC3, BIRC6, BORCS6, BRWD1, C15orf62, C3, C4A, C9orf72, CACNA1D, CASP3, CAV1, CAV2, CCL13, CCL3L1, CCL3L3, CD2, CD274, CDC26, CDKL5, CEACAM1, CENPX, CHTOP, CLSTN1, CNOT12, CNTN6, CRB2, CT45A2, CUL4A, CXCL5, DYNC1LI1, ENPP7, EOMES, ERBB2, ERLEC1, ERN1, ETNK1, EXPH5, EXTL1, EYA1, F2, F2RL3, FBLN1, FBXW11, FBXW7, FCHSD1, FGF10, FGF2, FHL2, FKBP1A, FKBP8, FLRT3, FLVCR1, FOS, FOXD1, FOXH1, FOXM1, FRAT2, FTH1, FUCA1, GATA2, GDNF, GHRL, GLI2, GNA12, GPM6A, GPX1, GPX4, GRAMD4, GRINA, GRPEL1, GRPR, GRXCR1, GSK3A, GTF2F1, GYS1, GYS2, HAP1, HCRTR1, HECW1, HECW2, HERPUD1, HK3, HMBOX1, HMGB1, HMOX2, HOXB7, HSP90AA1, HSPA5, HSPA8, HSPB1, HTRA4, IARS1, ID3, IFIT1, IFNA16, IFT140, IGF2R, IGFBPL1, IL10, IL11, IL13, IL17RB, IL2, IL25, IL36RN, IL6, IL7, INCENP, INHBB, INS, ISLR2, IST1, ITGA3, JKAMP, JPH2, KANK2, KCMF1, KCNJ11, KCNMA1, KCNN2, KIF4A, KIF5B, KLF15, KLRK1, KMO, LAMP2, LDLR, LGALS3, LHFPL4, LIMCH1, LRP8, LRRC55, M6PR, MAPK13, MAPK8IP2, MCC, MEGF10, MELTF, MGAT3, MMP9, MNDA, MRPL27, MSTN, MT1H, MT3, MTFR1L, MTOR, MVK, MYBPC2, MYBPC3, MYL3, MYLIP, MYLK2, NBN, NCAPH2, NCOR2, NEDD4, NFATC4, NFE2L2, NFIA, NFKBIL1, NLGN3, NODAL, NOTCH4, NPAS2, NPM1, NUCKS1, NUP62, OPHN1, OR10C1, OR4D9, OR51A2, OR6C74, ORMDL3, OSM, OTC, P2RX4, P2RY1, PAK2, PARD3, PAWR, PAX7, PCDH11X, PCGF2, PCSK9, PDHA2, PDPK1, PEX5, PFN2, PHOX2B, PIDD1, PIGH, PIK3CB, PIK3CG, PLA2G12A, PLAC8, PLEKHN1, PLET1, PLP2, PMPCA, PNLDC1, PPP1R2, PPP2CA, PRDX6, PRKACA, PRKACB, PRKAR2B, PRKCE, PRKCH, PRKD1, PRUNE1, PSEN1, PSMA1, PSMC3, PSMD1, PSMG2, PTCH1, PTCHD3, PTPRJ, RAB14, RAB1A, RAB25, RAB33B, RAB40AL, RABEP1, RABGAP1, RAC3, RARB, RBM15, RBMY1J, RBPJ, RDH5, RDX, RING1, RIPOR2, RNF216, RNF6, ROCK2, RORC, RPA1, RPLP1, RPS6KA5, RPS6KB1, RYR3, SASH1, SCNN1B, SCRIB, SEMA3F, SETD2, SETX, SFRP1, SFRP2, SFSWAP, SHH, SHISA8, SLC11A1, SLC16A2, SLC2A8, SLN, SMAD4, SNAPIN, SNCA, SON, SOX8, SPATA13, SPMAP2, SRC, STAT6, STC2, STK11, STK32A, STYXL1, SULT2B1, SUMO1, SUPT5H, SUV39H2, SYNE1, SYT1, TACR1, TANC1, TAOK2, TBXA2R, TEK, TEX14, TGFB2, THADA, THY1, TMSB15B, TNF, TNFRSF4, TPM1, TRAPPC2, TRIB3, TRIM25, TRIM37, TRIP12, TSPO, TWF1, TWSG1, UBB, UBE2B, UBE2D3, UBE2E1, UNC5CL, UPF3B, URI1, USP46, VANGL2, VILL, VIP, VPS16, VTN, VWA2, WDR1, WDR35, WFDC10B, WNT3A, WNT4, WWTR1, XBP1, YJU2, YWHAG, ZIC1, ZIC3, ZNF205, ZP3
Column: bt-30-1-98-supple2.xlsx-GO_BP-Unnamed_368

Genes (362): ABCD1, ABL1, ACSL3, ADAM32, ADCK5, ADGRA2, ALKBH8, ANAPC11, ANGPTL3, ANXA1, AP3D1, APAF1, APOH, ARF1, ARHGEF1, ARL6IP1, ARRB1, ARRB2, ASCL1, ASMT, ATAT1, ATG5, ATM, ATP6V0D2, ATP6V1B1, ATXN3, BABAM1, BBS4, BCL11B, BCL2, BCL2L1, BGLAP, BST2, BTBD7, BTK, C1QC, C4B, CA2, CACNA1E, CACNA2D3, CACNB2, CACNB3, CACNG7, CAMK1D, CAV2, CBFA2T3, CBLN1, CCAR1, CCL14, CCL5, CCND2, CCNE1, CD36, CD3E, CD81, CDON, CEACAM1, CHRNA10, CHST8, CITED1, CLASP1, CLCF1, CLN6, COXFA4L2, CPEB3, CSDE1, CTPS2, CUL7, CX3CL1, CXCL8, CYP27C1, DERL2, DISP1, DTNBP1, EHMT1, EIF2AK2, EML2, ENSA, EP300, ERBB4, ERVW-1, EXOSC4, EXPH5, EXTL2, EYA2, FGF13, FGF4, FKBP1B, FLNA, FLRT2, FNIP2, FOSB, FOXK1, FUCA1, FUT3, FZD1, GAD1, GAPVD1, GATA3, GBA1, GDF1, GDI1, GFRA1, GFRA4, GGPS1, GJC2, GLI3, GNG5, GORASP1, GPRC5B, GPX4, GRIK5, GRIN1, GSK3A, GTF2F1, GTF2F2, HADHA, HAUS6, HCN2, HDAC2, HDAC4, HECW1, HMGB2, HMGCL, HOXB8, HPCA, HPGD, HSP90AA1, HSP90AB1, HSPA1A, HSPA8, HSPG2, ICOSLG, IDE, IFNA1, IFNA17, IFRD1, IFT80, IL12B, IL13, IL15, IL4, IL6ST, IL7R, INHBA, INHBC, INS, INSR, ITPKA, JAGN1, JCHAIN, KCNMB1, KCNN3, KCNT1, KCTD20, KDM3A, KIAA0586, KISS1, KLHDC10, KLHL20, KLHL42, KRT39, KRTAP1-5, LACRT, LGALS1, LGALS9, LPAR3, LY96, MAOB, MAP3K7, MAP4K2, MAS1, MDM4, MECOM, MICAL1, MIS18A, MNDA, MNS1, MOG, MOV10L1, MRNIP, MRPL35, MT1M, MTMR8, MTNR1B, MTOR, MYBL2, MYBPC3, MYC, MYD88, MYL4, NANOS2, NCOA4, NDRG4, NECTIN2, NFASC, NFATC3, NFATC4, NFX1, NGF, NINL, NLRC4, NME8, NOB1, NOM1, NOP53, NOTCH1, NPM1, NPSR1, NPTX1, NRAS, NRIP1, NRP1, NSMCE3, NTMT1, OASL, OMG, OR10V1, OR2I1, OR6C3, OXCT1, P2RX1, P2RX5, P2RY1, P2RY6, PAK3, PCGF2, PDHB, PHLDB2, PHPT1, PIK3C2A, PIK3CD, PIK3CG, PKD1, PKDCC, PLCB1, PLS1, PLXNA1, POMC, PPP1R15A, PPP1R3A, PRDM6, PRKAA2, PRKACB, PRKCA, PRKCQ, PRMT6, PRNP, PRPF18, PSEN1, PSMA2, PSMB1, PSMB10, PSMC4, PSMD2, PTCH1, PTEN, PTN, PTPN6, PXDN, RAB17, RAB2A, RAB34, RAB8B, RANBP1, RAPGEF1, RBFOX2, RBM15, RBPJ, RDX, RIPK1, RMI1, RND1, RNF103, ROCK1, RPA2, RPLP2, RPSA, RSPH9, RSPO2, RWDD1, SAMTOR, SART1, SCARF1, SCP2, SCUBE3, SEMA5A, SEMG1, SERPINE2, SERPINI1, SFN, SIAH3, SIRT2, SIRT4, SLC12A6, SLC17A1, SLC22A5, SLC25A45, SLC25A6, SLC37A2, SLIT2, SMAD4, SMC6, SMURF2, SNCA, SOD1, SORT1, SOX9, SPEM1, SRPK1, STAM, STIL, STMN3, STOX1, STRADB, STYX, SUN1, SYT4, TACR3, TCAP, TCIM, TERT, TFCP2L1, TFDP1, TGFB3, TGIF2, THY1, TIMP3, TNFRSF12A, TNFSF11, TPO, TRAF2, TYRO3, UBE2B, UBE2E2, UBE2N, UBE2Q1, UCP2, UHRF1, ULK1, UNC5B, UPF3A, USF1, USP17L2, VARS1, VCP, VCY1B, VWC2, WNT1, WNT2, WTAP, XCL1, XCL2, XYLT1, YES1, YIPF6, YPEL5, ZBTB1, ZBTB16, ZFP36L2, ZNF385A, ZNF609
Column: bt-30-1-98-supple2.xlsx-GO_BP-Unnamed_369

Genes (348): ABL1, ACAA1, ACOD1, ACSL4, ACTB, ACTN1, ADAM17, ADNP, AGFG1, AGRN, AHI1, AKAP8L, AKT1, ANKRD53, ANXA2, APP, AQP1, ARAF, ARHGAP8, ARL13A, ARRB2, ASCL2, ASF1B, ATAD2, ATP6V1B2, ATP6V1C2, BBS2, BCL11A, BCL2, BCL2L1, BDKRB2, BGLAP, BIK, BIN3, BMP4, BRD7, BST1, BTG2, C4BPA, C9orf72, CACNB3, CAPRIN2, CAPZA3, CAV1, CAV3, CBL, CCAR2, CCL14, CCL15, CCL3L3, CCNY, CD36, CDK5R2, CEP126, CEP131, CHRDL1, CKAP5, CLASP2, CMTR2, CNOT4, CRADD, CRLF3, CSDC2, CX3CL1, CXCL10, DDIT4, DDX21, DDX31, DEFB103A, DIP2A, DNAJA3, DNAJC30, DPP10, DPY30, DRAXIN, DYNLL1, DYSF, EGLN1, EIF2AK4, EIF4A3, ENPP3, ENTPD7, EP300, EPB41, EPN1, EXTL3, EYA3, EZH2, F5, FER, FERMT1, FGA, FGF7, FGFR1, FKBP4, FLRT1, FN1, FOS, FOXO1, FRMD7, FTL, FUT5, FYN, FZD4, FZD5, GAD2, GADL1, GDF15, GDF2, GET4, GFRA2, GGCT, GLI2, GNL3, GOLGA4, GORASP1, GPI, GPRC5D, GRB2, GRIN1, GRIN2A, GSK3A, GSK3B, GTF2F2, GTF2H1, GTF3C4, GUCY2D, HADH, HGF, HMGB3, HMGCR, HMX3, HOOK1, HOXC4, HP, HSD17B4, HSP90AB1, HSPA1B, HSPA9, IDH1, IFNA2, IFNA21, IFNL1, IGF1, IL12B, IL12RB1, IL18, IL1B, IL33R, IL6R, IL7, INPP5E, INPP5K, INS, KCNN1, KCNN4, KDM1A, KHSRP, KIF5B, KIT, KLK3, KMT5B, KRIT1, KRT6C, KRTAP3-1, LAMA5, LGALS9, LRP6, LRRK1, LY6G5B, MAOA, MED1, MEF2C, MICAL3, MID1IP1, MINK1, MOV10, MPO, MRPL58, MT1X, MTNR1B, MTSS2, MUC1, MYC, MYCBP2, MYH3, MYH6, MYH9, MYL3, MYL6, MYO19, NAA40, NAA80, NCKAP1L, NEK2, NFATC4, NGF, NGFR, NMNAT1, NPY, NR3C1, NTHL1, OBSCN, OPA1, OR2A2, OR2T2, OR2T6, OR6X1, ORMDL2, OXR1, P2RX7, P2RY6, P3H1, PAK1, PAK6, PAWR, PCNT, PCSK1N, PDE3B, PDE5A, PDK1, PDS5A, PDX1, PEBP1, PFN4, PHACTR1, PIAS2, PIGV, PIK3C2B, PIK3CA, PIK3R1, PINK1, PKD1, PKD2, PLCB1, PLXNA1, PLXNA2, PMEPA1, POLE3, PPP1R11, PPP1R15A, PPP1R3C, PPP2R1A, PPP3CC, PRKAB2, PRKAR1A, PRNP, PRR16, PSAP, PSMA3, PSMB7, PSMC1, PSMC5, PTEN, RAF1, RASA1, RASA3, REST, RFX6, RGL2, RGN, RHOU, RIOK2, RNF112, RNF144A, ROM1, RPA3, RPS2, RPS6KB1, RTN4, SCAP, SCG5, SCN3B, SCNN1G, SCUBE1, SEC14L2, SELENON, SELENOS, SELL, SEMA4A, SERPINA7, SERPINC1, SERPINF1, SH3RF1, SHANK1, SHISA6, SHOX2, SHTN1, SIAH2, SIRT3, SIX1, SLC11A2, SLC19A1, SLC25A12, SLC30A1, SLC39A5, SLN, SNTA1, SNX16, SORL1, SOX10, SRPK2, SRR, STOX1, SUSD2, TBCD, TBX19, TBX20, TCP11, TENM4, TGFB2, TGS1, TIAM1, TIPRL, TLR4, TMBIM6, TNC, TOPAZ1, TP73, TPCN2, TPT1, TRAF2, TRAF6, TSKU, TUBB, UBE2V1, UBXN1, UCHL1, UQCC2, USP1, USP7, USP9X, VCP, VEGFA, VPS33B, WAPL, WARS1, WDR93, WEE1, WNT2, WNT3A, WNT5A, YBX3, ZAP70, ZDHHC22, ZEB2, ZMYND8, ZNF365
Column: bt-30-1-98-supple2.xlsx-GO_BP-Unnamed_370

Genes (352): ABCB7, ABL2, ACADL, ACOX2, ACTB, ADAM12, AGPAT3, AKR1B10, AKR1C3, AKT2, ALDH8A1, ALOX12, ALOX15, ANG, ANGPT1, APCS, APOE, APRT, AQR, ARC, ARF1, ARF6, ARG1, ARHGAP18, ARL6IP1, ARRB1, ASPNAT, ATP5PF, ATP6V0C, ATP6V1G1, ATRX, BAIAP2L2, BBS10, BBS4, BCL2L13, BECN1, BIRC5, BLNK, BMP1, BOLL, BRAT1, BRDT, C3AR1, C4BPB, CACNB2, CAD, CALB1, CASS4, CATSPER4, CAV2, CCL18, CCL19, CCL3L3, CCND3, CD1D, CD4, CD53, CDC50A, CEACAM1, CEMIP, CEP152, CHD7, CHMP1A, CHRAC1, CLDN1, COQ9, CPNE5, CUL4B, CYP4F12, DDA1, DDX21, DNMT3L, DSCAML1, DUSP22, EFCAB7, EID3, EIF2AK4, EP300, EPHA4, ERO1A, EZR, F2, F2R, F7, FABP3, FAH, FAM162A, FDXACB1, FEZF2, FGA, FGB, FGF1, FGF8, FGFR2, FLNA, FOSL2, FOXG1, FOXO1, FOXO4, FOXP3, FREM2, FUCA1, FURIN, FUT6, FZD4, FZD6, G6PC1, GAS6, GFRA3, GLI3, GNL3, GPR4, GPX1, GRB7, GREM1, GRHL1, GRIN2A, GRIN2B, GSTP1, HAS2, HBA1, HCN3, HFE, HIP1R, HMGCS1, HOXC8, HRK, HSP90AA1, HSPA1A, HTR2A, HYAL1, IFNA4, IFNB1, IFT122, IGL, IHH, IL10, IL12B, IL12RB1, IL1B, IL6, IL7R, ILK, INSR, IRF2BP2, IRF3, IRS2, KCNN2, KCNQ1, KCNRG, KDM4C, KDM8, KEL, KIF17, KRTAP3-2, LAMB2, LEF1, LEP, LGMN, LHFPL4, LIG4, LMO3, LSM1, LYN, MAP3K1, MBL2, MBNL3, MCCC2, MEFV, MEIS1, METTL16, MFGE8, MRPS11, MT2A, MTOR, MUC2, MUS81, MYH6, MYL4, MYLK, MYLK2, MYO1C, MYO5A, NAIP, NCAM2, NCAPH, NCBP2, NCS1, NDE1, NFIB, NGFR, NGRN, NIBAN2, NIT2, NKX3-1, NOTCH3, NPVF, NRCAM, NRK, NRP2, NSMF, NTSR2, NUP133, NUP88, OPRD1, OR1L4, OR2T5, OR6M1, OSTN, P2RY1, PAEP, PAH, PAK2, PAX8, PCID2, PDE3A, PDK2, PDPK1, PDX1, PEG10, PELO, PHPT1, PICK1, PIK3C2G, PIK3R1, PITPNA, PIWIL3, PKD2, PKHD1, PLD1, PLEKHM1, PLXNA4, PLXNB1, PLXNB2, PORCN, PPBP, PPP1R12A, PPP1R3D, PPP1R9A, PPP3R1, PRKG1, PRKN, PROX1, PSMA4, PSMC2, PSMC6, PSMD3, PTN, PTPA, PTPRC, PUM2, RAB11FIP2, RAB3A, RAB6C, RAC1, RACGAP1, RAET1G, RANGRF, RAP1A, RBFOX2, RCOR2, REG1A, RIPOR1, RNASET2, RNF113A, RNF207, RNF40, ROBO3, RORB, RPE65, RPS3, RRAGC, RTKN2, RXRA, RYK, SALL4, SAMD4A, SCARB1, SCT, SDC1, SESTD1, SETD2, SFI1, SFRP1, SHOX2, SKI, SKIL, SLC25A1, SLC2A4, SLC7A11, SNW1, SNX3, SNX33, SOCS7, SOD1, SP1, SRC, SRI, STK39, STXBP4, SUMO1, SUN1, SUPT6H, SYT17, TADA2B, TAF9, TASOR, TBCK, TBXA2R, TGFB1, TGFBR2, TGM1, THBS1, THY1, TLR1, TNFAIP3, TNFSF18, TONSL, TRAF6, TRMT10B, TRPC1, TRPC6, TRPV1, TRPV2, TRPV4, TSPO, TYROBP, UBASH3B, UBE2D4, UFM1, ULK3, USO1, USP25, USP28, USP50, VAC14, VCAM1, VIL1, VMA21, WASHC3, WASL, WDR77, WIZ, WNT10B, WNT3, WNT7A, XIAP, ZBTB16, ZBTB7B, ZC3H12D, ZC3H3, ZFHX3
Column: bt-30-1-98-supple2.xlsx-GO_BP-Unnamed_371

Genes (354): ACADM, ACD, ACOT1, ACOX3, ACTC1, ACVR2A, ADAM15, ADGRG3, AGPAT4, AGRN, ALDH4A1, AMIGO1, ANGPT1, ANXA1, AP1AR, APOA1, APOB, ARHGAP18, ATAD1, ATF4, ATG5, ATM, ATP2B1, ATP6V1C1, ATP6V1H, ATP8A2, B3GAT3, BACE1, BCAR1, BCL11A, BCL9L, BDNF, BEST1, BIN1, BMP2, BRAF, BRINP2, BTG1, C12orf43, C5, CAB39, CADM1, CALB2, CARD8, CATSPER3, CAV3, CCL21, CCL24, CCNE1, CD3E, CD4, CD5, CDK1, CELF4, CHRNA10, CIAPIN1, CLDN15, COA3, COMMD9, COTL1, CPAP, CRB1, CREB3L2, CTDNEP1, CXCL10, CXCL12, CXCR2, CYFIP2, DCLK1, DDIAS, DEFB132, DKK1, DMTN, DRGX, EHD2, ELOVL6, EMILIN3, EPB41, EPHA7, ERI3, ESR1, ESYT3, EXOC4, F2R, F3, F8, FABP5, FBXO7, FCER1G, FCER2, FGB, FGF1, FGF2, FGF9, FGG, FHOD3, FLNA, FLRT3, FLT3, FOXO3, FSHB, FUCA2, FUT7, FZD5, GABBR1, GCG, GID4, GJC2, GRB2, GRIN2C, GRIN2D, GTF2F1, GTF2I, GUCA1B, H2BC12L, HBA2, HEPACAM2, HGF, HID1, HIGD1A, HMGCS2, HOXC9, HPRT1, HPX, HSD17B10, HSP90AA1, HSP90AB1, HSPA4, HSPG2, HTR2B, HTRA2, IFNA5, IFNW1, IFT122, IGF2, IGLL1, IKBKG, IL10RA, IL13, IL15, IL18, IL1B, IL1R1, INTS4, IP6K2, IPO5, IRAK1, IREB2, IRS1, ITGB1, KCNK4, KCNN3, KCNQ2, KDM4C, KEAP1, KIFC1, KIRREL1, KIT, KLHL24, KRTAP9-2, LANCL2, LAT2, LGALS3, LIF, LILRA4, LPCAT1, LSM3, LY6G6D, MACROH2A1, MAGI2, MAP2K3, MAP3K1, MAP3K3, MAPK1, MCL1, MEF2C, MEN1, MESP1, MFAP5, MKLN1, MMP9, MORF4L2, MRPL14, MRPS9, MSGN1, MSH6, MSTN, MT3, MTCH1, MTOR, MUC3A, MYH10, MYO1C, MYO1E, MYO9A, MYOCD, NAA50, NANOS1, NAXD, NEK11, NEUROD2, NFIC, NFRKB, NKX3-1, NLGN3, NOD2, NPTN, NQO2, NR3C1, NR4A3, NRP1, NRTN, NUB1, NUBP1, NUP98, NUSAP1, OGG1, OMP, OR10G4, OR14I1, PAFAH1B1, PAK1, PAK3, PASK, PAX8, PCDH8, PCM1, PDK3, PEBP1, PGM2, PICK1, PIK3C3, PIK3CG, PIR, PKHD1, PLA2G1B, PLA2G5, PLEKHO1, PLIN5, PLS1, PLXNB3, PNPLA8, PNPT1, PPARD, PPP1R11, PRKCD, PRM3, PROX2, PRR5, PSAP, PSD2, PSMC2, PSMC3, PSMD1, PSMD4, PTAFR, PTK2, PTK2B, PTPN1, PTPRJ, PYCARD, RAB3B, RAC2, RAN, RAP1B, RBMY1B, RBMY1F, RDX, RELA, RIMS1, RIPK2, RP1, RPRM, RPS27A, RPS3A, RTN4R, RXRA, RXRB, SART3, SDC2, SDC4, SELP, SEMA5A, SENP1, SERPINE1, SFRP1, SFRP2, SFTPA1, SHH, SHROOM2, SHTN1, SIRT2, SLC25A47, SLC2A8, SLC9A4, SLC9A8, SLCO2A1, SLCO4C1, SMAD4, SMO, SMPD2, SOBP, SOS1, SP100, SPTBN4, SRGAP2, SS18L1, STAC, SUPT6H, SYBU, SYK, SYTL2, TARM1, TCAP, TFEB, TGFB2, TGM3, THBS1, TIAM1, TIGAR, TLR2, TMA7, TNF, TNFSF12, TNFSF4, TNIK, TP53, TRAPPC9, TRIM44, TRPC3, TRPM2, TSC2, TXNDC12, UFD1, USP37, USP8, VAMP4, VAMP8, VANGL2, VTCN1, VTN, VWC2, WBP2, WNT10B, WNT3A, WNT5A, WNT7A, WWC1, XPC, YTHDF2, YTHDF3, ZMAT5, ZNF365, ZP3
Column: bt-30-1-98-supple2.xlsx-GO_BP-Unnamed_372

Genes (355): AARS1, ABL1, ACACB, ACAD9, ACHE, ACOT6, ACSL1, ACSM4, AGK, AIRE, AJAP1, ALDH1B1, ALK, ALOX15, ANGPT1, ANXA3, APOA1, APOA2, AQP1, ARF6, ARHGAP29, ARHGEF9, ARL2BP, ASCL2, ASIC1, ATAD2B, AVP, BAD, BAG4, BAP1, BICD1, BLOC1S1, BMP4, BRD4, BRK1, C5AR1, CARD10, CATSPER3, CAV1, CCL11, CCL23, CCNF, CCR2, CD19, CD274, CD6, CDY2A, CFLAR, CHAC1, CHMP4A, CLN8, CLSPN, CNOT7, COL18A1, CPTP, CX3CL1, CYFIP1, CYP26C1, DDHD1, DEF8, DRG1, DUOX2, E2F8, EIF4A3, EMC10, EPB41L2, EPHA1, ETV5, F2RL1, F9, FABP1, FBLL1, FBP1, FBXL15, FBXL20, FBXW11, FGD2, FGF1, FGF10, FGF2, FGF4, FGGY, FLRT2, FMR1, FOXO3, FPR1, FSCN3, FSHR, FUT7, FZD5, GCFC2, GCLC, GDF9, GKAP1, GMFB, GNAO1, GPD1L, GRIN2D, GRM1, GTF2H1, GUCY1A1, GUCY2C, H2AX, HADHA, HAMP, HBM, HDAC11, HDAC9, HEG1, HHEX, HMSD, HOXC11, HRAS, HSP90AB1, HSPA8, HTR2B, HYAL2, IFNA6, IGF1R, IGFBP1, IKZF3, IL12A, IL15, IL17A, IL2, IL4, IL6ST, ILK, INS, IRAK2, IRS2, ISL1, ITCH, ITGAV, JMJD8, KAT2A, KCNA5, KCNN4, KCNQ3, KCTD1, KCTD13, KDSR, KEL, KNL1, KPNA7, KRT9, KRTAP9-3, LATS1, LHX1, LMAN1, LOC102724971, LPIN2, LRRC26, LRRTM2, MAP2K6, MAP3K3, MAP3K4, MAPK1, MAPK3, MARK4, MCTP1, MEIOB, MGST1, MGST2, MMP11, MRPL36, MRPS17, MRPS26, MRPS27, MSH2, MSMO1, MTNR1B, MUC4, MYADM, MYH11, MYO5A, MYO9B, MYOG, MYOM1, NAV3, NCAPG2, NDRG4, NDST1, NF1, NFATC3, NFIL3, NIBAN2, NIN, NKD1, NLRP2, NME1, NMT1, NOD2, NOG, NOLC1, NOX1, NPSR1, NPTN, NR1D1, NR1H2, NRG1, NRGN, NRTN, NSDHL, NTRK1, NUBP1, NUCLEOLIN, OR10G7, OR1D2, OR5K2, P2RX2, PAK5, PAM, PAWR, PCNA, PDK2, PDK4, PECAM1, PIK3C2A, PIK3CA, PIN1, PIP5K1C, PKN2, PLA2G1B, PLA2G6, PLCB2, PLCG1, PLEK, PLXNA1, PPARG, PPP2R5D, PRKAA1, PRKN, PSMA1, PSMA5, PSMC3, PSMC4, PSMD2, PSTPIP2, PTCH1, PTEN, PTK2, PTPN2, PTPN3, PTPRR, RAB21, RAB4A, RAD23B, RAD51, RALY, RANBP1, RAPGEF1, RASAL1, RBMY1J, RBSN, REST, REXO4, RGP1, RIOK3, RNF125, RNF20, ROCK1, ROCK2, RPE65, RPS4X, RRM2B, RUFY3, RXFP3, RXRG, SARM1, SART1, SCAP, SCGB1A1, SCIN, SDC4, SDCBP, SEMA3D, SEMA5B, SERPINB2, SERPINI1, SFMBT1, SFRP1, SFRP4, SHANK1, SHC1, SHPK, SIRT1, SIX3, SKIL, SLC11A1, SLC16A9, SLC22A11, SLC24A5, SLC7A11, SLCO1A2, SMAD3, SMARCAD1, SMPD3, SNCA, SOD1, SOX4, SPARC, STIM1, STK3, STN1, STOM, STX16, SUCNR1, SUFU, SVIP, SYNGAP1, TAC1, TAC4, TARDBP, TCHH, TFEB, TFPT, TGFB1, THBS2, TIAM1, TIAM2, TICAM2, TIGAR, TKFC, TLR4, TMBIM6, TMUB2, TNF, TNFSF10, TNFSF13, TNNI3, TREM2, TRIM27, TRIM67, TRIM72, TRPC4, TRPV4, TSC1, TSEN34, TSG101, UBL5, USP17L2, VPS54, WDR19, WNT7A, WNT7B, WNT9A, WRN, XBP1, XRCC3, YWHAE, ZBTB7B, ZFAND1, ZSWIM4, ZSWIM9
Column: bt-30-1-98-supple2.xlsx-GO_BP-Unnamed_373

Genes (350): ABCC8, ABCD2, ABCG5, ABL1, ACSL3, ADCY10, AIPL1, AJAP1, AKR1B1, ALDH5A1, ALOX12, AMBRA1, AMIGO3, ANAPC2, ANGPT2, ANKRD1, APCS, APOA1, APOA2, APOA4, ARF1, ARFGAP3, ARHGAP12, ARK2C, ARL1, ASGR1, ATG5, ATP1A2, ATP6V0B, ATP6V1E1, AVP, AVPR1A, AZU1, B2M, BABAM1, BAG3, BAG4, BBS4, BCL11A, BCL2, BCR, BID, BIRC2, BMP2, BMP4, BMPR2, C6, C6orf89, CALM1, CALML5, CALR, CAMK2A, CARD9, CAV2, CBR3, CCL21, CCNA2, CCNG1, CCNK, CCT5, CD4, CD83, CDK5R1, CIITA, CKAP2, CLSTN2, CNOT7, CNOT9, CTNNBL1, CUL3, CXCL10, CXCL11, CXCL12, CXCL8, CXCR2, DACT1, DARS1, DERL1, DHRS3, DHX38, DNAJA3, DSCAML1, EHD4, EIF2AK4, EIF3L, EPGN, EPHA3, EZH2, F10, FABP4, FADD, FAF2, FAM20C, FARSA, FASLG, FBXO33, FER, FGF2, FGF3, FGFR2, FIG4, FIGNL1, FKBP1B, FLRT1, FLT3LG, FNBP1L, FOLR2, FOXB1, FOXJ1, FOXO4, FPR2, FSTL4, FYN, GABRA1, GABRQ, GAL, GDF10, GFOD2, GNAI2, GNAT1, GPATCH3, GRM5, GRM6, GUCY1A1, GUCY2F, H3C15, HADHB, HBB, HDAC9, HEPACAM2, HGF, HIF1A, HNRNPM, HOXC13, HPX, HSP90AA1, HSPD1, HTT, ID1, IDE, IFNA7, IGF2, IGFBP2, IL10, IL12B, IL17A, IL17RA, IL18, IL4R, IL6, INSM1, IRS1, IRX3, ITGA2, ITPR1, JPH3, KAT2A, KCNQ1, KCNS1, KDM1A, KDR, KIDINS220, KIT, KLF15, KMT2E, KRTAP9-8, LCK, LCLAT1, LIF, LRIG2, LTA, MALRD1, MAOB, MAP3K5, MAPK3, MARK4, MCTS1, MED1, MESP1, MGST2, MIB1, MICALL2, MICB, MILR1, MPC1, MRPL11, MRPS24, MTLN, MUC5AC, MYB, MYC, MYL2, MYLIP, MYO6, MYOZ1, NAA60, NAF1, NCOR1, NDRG4, NEDD4, NEDD4L, NEDD8, NEFH, NFATC4, NFIX, NHERF1, NKAP, NKD2, NOC4L, NODAL, NONO, NPTXR, NR1H2, NR5A2, NTF3, NTRK2, NUMBL, NUP107, OR1F1, OR2A42, PABPC4, PAFAH2, PAK2, PALB2, PAX5, PC, PDK4, PIF1, PIK3CB, PKD1, PKP2, PLCB3, PLEKHA3, PLSCR1, PLXNA2, PLXNA3, PPFIA2, PPM1B, PPP1R12A, PPP1R37, PRKN, PRKX, PRMT7, PSMA2, PSMA6, PSMC5, PSMD10, PSMD3, PSMD5, PSTPIP1, PTEN, PTK2B, PTPRD, RAB5A, RAD51C, RAD52, RANGRF, RET, RGS4, RHBDD3, RHOJ, RIGI, RIPK1, RIPOR2, RNF152, RNFT1, RPL3, RPS4Y1, RTP3, RTP5, RYR1, SASH3, SC5D, SCX, SEMA5B, SENP5, SERTAD1, SFRP2, SHC3, SHH, SHISA6, SIRT1, SKI, SLC13A5, SLC39A12, SLC4A5, SLITRK5, SMAD7, SMARCAL1, SNCA, SNRNP70, SNW1, SNX3, SNX4, SORL1, SOX9, SP3, SPANXA1, SPNS1, SPTBN5, SRC, STK4, SYNJ2BP, TAB2, TAF3, TAF9B, TCL1A, TERF1, TGFB2, THBS4, THOC5, TLN1, TLR5, TMBIM6, TMEM150C, TMOD3, TNF, TNRC6A, TPTE, TRAK1, TRIB3, TRIM15, TRPC5, TRPM2, TRPV4, TSC2, TWIST1, TXN, TYROBP, UBE2J1, UBR2, UEVLD, USP17L2, VASH2, VAV1, VPS35, VPS35L, WDPCP, WLS, WNT11, XDH, XPA, XPO1, YWHAE, YWHAH, ZEB1, ZFP57, ZFPM2, ZNF451, ZNF776
Column: bt-30-1-98-supple2.xlsx-GO_BP-Unnamed_374

Genes (349): ABCG5, ABCG8, ABHD10, ABL1, ACSL1, ACSL4, ACSS2, ACTN2, ADA2, ADAM2, ADGRB1, ADGRG1, AFAP1, AIFM1, ALDH8A1, ALOX12, ALPK3, ANAPC2, ANAPC4, ANKLE2, ANKRD1, APOA1, APOA4, APOB, APOC1, AQP1, AR, AREL1, ARF6, ARFGEF3, ASAP1, ASGR2, ASS1, ATG16L1, ATOX1, ATP11B, ATP5MC2, BAAT, BAD, BAG6, BAK1, BANF1, BBC3, BCL2L1, BIRC3, BLM, BMERB1, BMP2, BRD7, BTK, C1QTNF12, C2CD5, CACNA1A, CAMK1, CAPRIN2, CARMIL1, CAV3, CBS, CBX8, CCL24, CCNB1, CCNG2, CD1D, CD27, CD46, CD5, CDT1, CEACAM6, CERS6, CHCHD2, CHP2, CNEP1R1, COMMD9, CPEB3, CPLANE1, CRBN, CTC1, CUBN, CXCL1, CXCR1, DDX46, DKK1, DLL1, E2F8, ENPP1, EPHA4, EPN1, EPS8, EXD1, EXOC1, EZR, F2, FABP3, FAM162A, FAP, FASN, FES, FGF4, FGF7, FGFR4, FLNA, FOLR1, FOXC2, FOXP3, FXN, FXYD1, FZR1, GABRA2, GALC, GBF1, GFI1, GGNBP2, GMFG, GNAI3, GNAT2, GPR171, GPR174, GPSM3, GRM2, GRM7, GSDMD, GSTO1, H1-6, HADH, HBD, HDAC2, HDAC4, HHIP, HK2, HOOK1, HOXD3, HPRT1, HSD17B12, HSP90B1, HTR2A, ID2, IDH1, IDO1, IFNA8, IFT25, IGF1, IGFBP1, IGFBP3, IGFBP5, IGL, IL12RB2, IL13, IL18, IL20RB, IL4, IL6R, IMPACT, INS, INSR, IRX1, ITGAM, ITPR2, KAZALD1, KCNQ2, KCNS2, KIFC1, KIT, KLRK1, KRTAP17-1, LATS2, LETM1, LMNA, LONP2, LPO, LVRN, LYG2, MACROH2A1, MAGEA2B, MAP4K4, MAPK8, MBD3L5, MEN1, METTL16, METTL3, MIB1, MICAL1, MICU2, MID1, MIER2, MIF, MKS1, MMD2, MMP3, MNDA, MRPL1, MRPS15, MSN, MTCH1, MTMR2, MUC6, MYO5A, MYO7A, MYOM1, NBL1, NCOR2, NDEL1, NDUFAF4, NEDD9, NEFL, NF1, NFATC4, NFE2L1, NFKB1, NHLRC1, NOP53, NOTCH1, NPAS2, NR4A2, NRG1, NTF4, NTRK3, OR2C1, OR8B3, P2RX2, PAK1, PALLD, PASK, PATZ1, PCBD1, PCNP, PCSK4, PDGFB, PDLIM7, PHLPP1, PIAS1, PIK3CA, PIK3CD, PIK3R4, PIM3, PLA2G10, PLCB2, PLCG1, PLK1, PLXNA1, PLXNB1, POR, PPP1R16B, PRAMEF11, PRKACA, PRKDC, PRKG2, PRKN, PROC, PROX1, PSMA3, PSMA7, PSMC6, PSMD1, PSMD4, PSMD7, PTH, PTPRO, PYDC1, RAB37, RAC1, RAD21, RAP1GAP2, RARA, RASGEF1A, REG1A, RGPD4, RGPD8, RGS2, RGS4, RHOA, RICTOR, RIGI, RIT2, RNF149, RNF4, ROBO4, RPL24, RPL4, RPS5, RTN4R, RWDD1, RYR2, S100A14, SCD, SCRIB, SEMA4A, SERPINE1, SETD2, SETD6, SHOX2, SIN3B, SLC26A11, SLC2A1, SLC40A1, SLC7A8, SLC8B1, SNAP25, SNRPA, SOD1, SOX4, SPART, SPATA31A6, SPI1, SPP1, SRF, SRSF4, STX2, SUCNR1, SYK, TDRD7, TERF2, TGFBR1, THNSL2, THTPA, TIA1, TIE1, TIGAR, TIPE2, TMOD1, TMSB4X, TMSB4Y, TNFRSF10B, TNFSF11, TNFSF4, TRAT1, TRPC6, TSG101, TSHR, TXNRD1, UBA6, UBAC2, UBE2B, UBE2S, USP17L2, VAMP2, WASHC5, WDR46, WNT5A, WT1, XBP1, XCL1, XPC, XRCC6, YWHAE, YWHAG, YWHAZ, ZDHHC17, ZFP36, ZPR1
Column: bt-30-1-98-supple2.xlsx-GO_BP-Unnamed_375

Genes (356): ABCA4, ABCF3, ABCG1, ABCG8, ACSL3, ACSL5, ACSM4, ACVR2B, ADAD2, ADAM17, ADAM9, AGAP5, AKT1, ALK, ALKBH7, ALOX5AP, AMIGO1, ANKRD26, APEH, APOB, ARF6, ARHGAP35, ARHGEF5, ARHGEF6, ARID4A, ARID5B, ARIH1, ARV1, ASIC2, ATP13A2, ATP1A1, ATP2B4, AVPI1, BBS1, BCS1L, BHLHE41, BIRC7, BPIFA1, BRAF, BSN, C1QBP, CACNA1B, CACNA1D, CALHM4, CALM1, CALM3, CAMK2N1, CAPN7, CATSPER4, CAV1, CCAR2, CCDC39, CCNT1, CCR2, CD28, CD3E, CD47, CD6, CDC42, CDC5L, CDT1, CELF4, CEMIP, CFP, CHCHD10, CHMP4A, CHORDC1, CIDEB, CLASP2, CLEC4A, CLOCK, CNOT7, CNTN6, COPS7A, COQ6, CRB2, CSGALNACT2, CSRNP1, CTNNBIP1, CUBN, CX3CL1, CXCL12, CXCL2, CXCL8, CXCL9, CXCR2, CYFIP1, DAZ4, DCAF8, DCUN1D4, DERL2, DHFR, DNAJB9, EPHA5, EPN1, EPRS1, ERCC1, FBXL15, FER, FGF1, FGF10, FGF5, FGF7, FHL2, FLT1, FLT4, FOXC1, FPR3, FXYD3, FYN, FZD3, G6PC1, GAA, GABRA3, GAS6, GCHFR, GCSH, GH1, GHRL, GNAQ, GNGT1, GPER1, GRHL2, GRM5, GRM6, GRM8, H2AX, HBE1, HCAR2, HCCS, HCN1, HDGFL3, HECW2, HEY1, HHEX, HIF1A, HLA-G, HOMER3, HOXD4, HSD17B4, HSD17B8, HSPA1A, HTR2B, HYAL1, ICA1, IFNA10, IGFBP2, IGFBP4, IGLL1, IL13, IL36G, IL4R, ILK, IMMP2L, IMP4, INHA, INHBA, INSR, ITGA1, ITGAV, ITPR3, KAT6A, KCNQ3, KIF2A, KITLG, KPNA6, KRT9, KRTAP4-8, KYAT1, LATS1, LEF1, LIMD1, LTF, MACF1, MADCAM1, MAGEF1, MAML1, MAP2K6, MAPK1, MBP, MCOLN1, MCOLN3, MED25, MIF, MMP8, MNT, MRC1, MRNIP, MRPS11, MT3, MTIF2, MUC7, MYLK2, MYO1G, MYO9B, MYOC, MYOM1, NANOS3, NBN, NCBP1, NEB, NEK2, NF1, NFATC4, NFE2L2, NFX1, NGF, NLRP10, NOL6, NPM1, NR5A1, NTN3, NTRK1, OAZ3, OGT, OR2T27, OR3A1, OR8A1, P2RY12, PAX2, PCBP4, PDGFRA, PDPK1, PDX1, PDZRN4, PHLDB2, PIK3CG, PIP5K1A, PLCB3, PLCG2, PLXNA2, PLXNB3, PMAIP1, POU1F1, POU4F2, PPP2R5B, PRAMEF6, PRDX2, PRKAA1, PRKACB, PRKCA, PROS1, PRPF19, PSEN1, PSMA4, PSMB1, PSMD2, PSMD4, PSMD5, PTEN, PTGS2, PTK2B, PTK7, PYGB, RAB11A, RAB11FIP5, RAB6A, RAB7B, RABL3, RAC3, RACGAP1, RALA, RASA1, RAX, RBPMS2, RBX1, RCC2, RHAG, RHBDF1, RHEB, RHOA, RHOG, RNF148, RNF4, ROPN1, RP1, RPL13A, RPL14, RPL38, RPL5, RPS6, RUNX1, RYR3, SAP30, SATB2, SCAI, SCG2, SCP2, SEC14L1, SEC22B, SERPINB2, SESN2, SFRP1, SIAH1, SIRT2, SKP1, SLC25A42, SLC2A2, SLC2A8, SLIT2, SNCA, SNX9, SON, SORL1, SPART, SPATA13, SPATA31D4, SPDL1, SPINK6, SPN, SQSTM1, SRC, SRP9, SRSF5, SYCE2, SYT11, TAOK3, TBX21, TFAP2B, TFIP11, TGFB1, TGFBR2, TIGAR, TLR3, TLR9, TMBIM1, TNF, TNFRSF10A, TNNC2, TRAK2, TRIM27, TRIM32, TRIP4, TRPM2, TSC1, TSLIG2, TYSND1, UBE2K, UCHL1, UCN, UNC13A, UNC5B, VSTM5, VTCN1, WASHC2C, WDR5B, WDTC1, WNK4, XBP1, XRCC2, XRCC5, YTHDF2, ZAP70, ZFP36, ZNF16, ZSWIM4
Column: bt-30-1-98-supple2.xlsx-GO_BP-Unnamed_376

Paper: PMC8724844 (part 94 of 138)
